Paper: PMC9694848
Gene lists read by software from the paper's tables and supplementary files (Rummagene). Names were converted to human gene symbols, whatever the organism studied; row order is not kept.

Column: 12711_2022_Article_769.pdf-9-Gene_name
Genes (14): ANKRD10, TIA1, IL18R1, TCN1, MMP20, ENDOU, PDE3B, ANXA6, DACH1, TBC1D19, SPP1, HELZ, MSI2, GARNL3
